Gene lists read by software from the paper's tables and supplementary files (Rummagene). Names were converted to human gene symbols, whatever the organism studied; row order is not kept.

Genes (55): ANXA1 AP3M1 ARSK CEP250 CHIC2 CLDND1 CPNE1 CST1 DPP8 EDEM2 EIF6 EPB41L1 ERGIC3 FAM124A FTO GDF5 GINS1 HMGA2 IRX3 KIF3B KIZ MAP1LC3A MAT2B MMP2 MMP24 MMP24OS MYH7B NECAB3 NEK8 NFS1 OR9Q2 OVOL2 PAX1 PBLD PPP5C PROCR RALGAPB RBL1 RBM39 RGS12 RIN2 RSF1 SACK1C SCAND1 SLA2 SNTA1 SRC TBPL1 TEX9 TPD52L1 TRPC4AP UBE2G2 UQCC1 XRN2 ZNF544
Column: Table_2.xlsx-qtlizer_results-Unnamed_11; Table_2.xlsx-qtlizer_results-Unnamed_12; Data_Sheet_1.xlsx-qtlizer_results-Unnamed_11; Data_Sheet_1.xlsx-qtlizer_results-Unnamed_12; Table_1.xlsx-qtlizer_results-Unnamed_11; and 1 more
Caption: Click here for additional data file

Genes (22): AAR2 ACSS2 CCDC88C CEP250 CPNE1 EDEM2 EIF6 ERGIC3 FTO GGT7 ITCH MAP1LC3A MMP24 MMP24OS MYH7B PROCR RBM39 SCAND1 TRPC4AP TUBB4B UQCC1 ZNF480
Column: Table_2.xlsx-eQTLGen_results-Gene; Table_2.xlsx-eQTLGen_results-GeneSymbol; Data_Sheet_1.xlsx-eQTLGen_results-Gene; Data_Sheet_1.xlsx-eQTLGen_results-GeneSymbol; Table_1.xlsx-eQTLGen_results-Gene; and 1 more
Caption: Click here for additional data file

Genes (8): CEP250 CPNE1 ERGIC3 GDF5 MAP1LC3A MMP24OS TOMM7 UQCC1
Column: Table_2.xlsx-PsychENCODE_results-gene_id; Data_Sheet_1.xlsx-PsychENCODE_results-gene_id; Table_1.xlsx-PsychENCODE_results-gene_id
Caption: Click here for additional data file

Genes (63): AAR2 ACSS2 ANXA1 AP3M1 ARSK CCDC88C CEP250 CHIC2 CLDND1 CPNE1 CST1 DPP8 EDEM2 EIF6 EPB41L1 ERGIC3 FAM124A FTO GDF5 GGT7 GINS1 HMGA2 IRX3 ITCH KIF3B KIZ MAP1LC3A MAT2B MMP2 MMP24 MMP24OS MYH7B NECAB3 NEK8 NFS1 OR9Q2 OVOL2 PAX1 PBLD PPP5C PROCR RALGAPB RBL1 RBM39 RGS12 RIN2 RSF1 SACK1C SCAND1 SLA2 SNTA1 SRC TBPL1 TEX9 TOMM7 TPD52L1 TRPC4AP TUBB4B UBE2G2 UQCC1 XRN2 ZNF480 ZNF544
Column: Table_2.xlsx-Gene-Geneid; Table_2.xlsx-Gene-Gene_Symbol; Data_Sheet_1.xlsx-Gene-Geneid; Data_Sheet_1.xlsx-Gene-Gene_Symbol; Table_1.xlsx-Gene-Geneid; and 1 more
Caption: Click here for additional data file

Genes (6): CHL1 FTO HMGA2 PITX3 TRPC6 UQCC1
Column: fgene-12-654804.nxml--Gene_nearest
Caption: **Table 5**  Characteristics of the significant SNPsCHL1PITX3TRPC6MTND6P25HMGA2FTORPL41P1UQCC

Paper: PMC8249926
